Paper: PMC8878476
Source: Rummagene, which extracts columns of genes from supplementary tables. Genes are given as human symbols even where the study used another organism, and not in the table's order.

Column: sensors-22-01565.nxml--Category
Caption: S and T phases. Detailed statistics of the dataset in this work is in **Table 1**  The number of training and testing images for each categoryF0F1F2F3F4F5F6F7F8
Genes (6): F5 F3 F8 ATP5PF F7 F2
